Gene lists read by software from the paper's tables and supplementary files (Rummagene). Names were converted to human gene symbols, whatever the organism studied; row order is not kept.

Genes (7): CTNNB1 ERBB3 GATA1 IDH2 PLCB4 RB1 RECQL4
Column: DataSheet_1.docx-1-Gene
Caption: next-generation sequencing (NGS) in March 2020. The targeted NGS of 425 cancer-related genes ( **Supplementary Table S1**)  Click here for additional data file

Paper: PMC9650638
